Gene lists read by software from the paper's tables and supplementary files (Rummagene). Names were converted to human gene symbols, whatever the organism studied; row order is not kept.

Genes (13): ACTC1, ATP2A2, BIN1, CDH2, GJA1, KCNJ2, MYH6, MYH7, PLN, RYR2, SLC8A1, TNNI3, TNNT2
Column: Data_Sheet_1.docx-0-Standard_gene_name
Caption: procedures for MI induction except the ligation step and recovered without either experimental treatment (**Supplementary Table 2**)  Number of animals in each group  Click here for additional data file

Paper: PMC8770979
